Paper: PMC10849782
Gene lists read by software from the paper's tables and supplementary files (Rummagene). Names were converted to human gene symbols, whatever the organism studied; row order is not kept.

Column: CPR-57-e13546-s001.docx-0-Gene_name
Genes (7): AFF1, AFF2, AFF3, AFF4, ALPL, GAPDH, RUNX2
